Source: Rummagene, which extracts columns of genes from supplementary tables. Genes are given as human symbols even where the study used another organism, and not in the table's order.

Genes (16): ABHD2 ACAD10 APOE B3GLCT C3 C9 CETP CFH CFI CIMIP1 COL8A1 LIPC SLC16A8 SMG6 TNFRSF10A VEGFA
Column: tvst-10-2-29_s001.docx-0-Gene
Caption: First, a multilayer feedforward NN was implemented using Keras.10 All layers were fully connected (**Supplementary Fig. S1**)  Supplement 1

Paper: PMC7900884
